Source: Rummagene, which extracts columns of genes from supplementary tables. Genes are given as human symbols even where the study used another organism, and not in the table's order.

Genes (69): CEP19, ERAP2, ZNF394, DDX24, PPP1CC, TRIM56, DCAF15, TDP1, SELPLG, FCAR, FASN, UBXN11, MYL12A, MAFF, SEMA3E, EXO5, CCT2, TMEM17, FKBP14, ISG20L2, BCL2L13, METTL21A, MAPK8IP3, BIN3, TRIM38, ZMAT3, XRCC6, VAMP2, ZNF91, DUSP19, KMT2E, FKBP5, SHROOM4, SUPT16H, ZNF69, ZNF483, DNMT1, LMOD3, RCE1, GRIPAP1, EID2B, YRDC, HEATR1, CLK3, PRRG4, FEM1A, CLPTM1, LMF2, EPRS1, XRCC2, SAFB2, MAGT1, OSBPL7, LRRFIP1, EIF4G1, POFUT1, PLPP5, PHIP, FUT6, PTK2B, HNRNPU, HCFC1R1, UBE2G2, KCTD13, ZNF549, MYO3B, FOXK1, KLHL28, ZNF148
Column: pntd.0005123.s006.xlsx-Sheet1-Unnamed_9
Caption: and/or pathway maps described in Table 2; genes composing specific modules are detailed in **S2 Data**  Co-expression gene modules identified by WGCNA.(XLSX)  Click here for additional data file

Genes (98): HIP1R, CD79B, LDHB, RPL22, SPIB, CD22, HLA-DOA, RPS13, LPAR5, ID3, RPS23, PRAG1, PIK3IP1, ATP8B2, ITM2C, BCL11A, MEF2C, SPOCK2, BEX2, VMA21, HLA-DOB, ADK, LRRN3, LEPROTL1, FCMR, CD79A, LTB, PPP1R14A, CCDC106, BLK, AXIN2, SYPL1, PNPLA7, FAM117B, SWAP70, ESYT2, TRABD2A, TNFRSF13B, APEX1, FCRLA, GNG7, BTLA, DIPK1A, TSPAN3, MAGED1, EEIG1, GRAP, TCF4, PKIA, HMCES, SEL1L3, LDLRAP1, VEGFB, TMEM243, HVCN1, NOSIP, RPL36, MAL, CYB561A3, STMN3, COBLL1, SUSD3, CD5, BEX4, CXXC5, PEBP1, ESYT1, CXCR5, CD40LG, SLC7A6, NIBAN3, CCR7, ZCCHC7, KLHL3, CD72, SERPINE2, TCL1A, LEF1, CD19, PRICKLE1, PAOX, FOXO1, VPREB3, TCEA3, POU2AF1, RETREG1, PNOC, NELL2, FCER2, FCRL5, TLR10, ABLIM1, IMPDH2, TNFRSF25, TMEM41B, ADARB1, EPHX2, TCL1B
Column: pntd.0005123.s006.xlsx-Sheet1-Unnamed_10
Caption: and/or pathway maps described in Table 2; genes composing specific modules are detailed in **S2 Data**  Co-expression gene modules identified by WGCNA.(XLSX)  Click here for additional data file

Genes (804): ELOB, RASSF2, ZMAT2, FEN1, NUMB, GBP5, FHL2, CYTIP, PARP10, PTTG1IP, CBX3, TNFRSF1A, PLEK2, CST3, ST8SIA4, TOGARAM2, KLF11, FPR2, ALDH2, SOD1, ULK1, NIBAN1, REM2, FECH, SERPINA1, NDE1, SEC14L1, MT1E, PRMT2IP, ERGIC1, MRPL14, SYK, GZMH, SCD, TNFSF12, NAAA, TRIM10, ADAM8, PHC2, HCK, CD3D, FIS1, EPSTI1, BAZ2B, CA1, CEP55, DPYSL2, NBPF11, PPP1R15A, CACNA2D3, EIF2AK1, PRKCD, TRAPPC5, ITPK1, RPS6KA5, PLAC8, MSMO1, XK, SEPTIN4, LAMP2, PSAT1, CD300LF, PSMA6, RYBP, ITGA5, CIRBP, PJA2, SMOX, RGS18, TENT5C, LAP3, CBLB, CPPED1, IMPDH1, MAP3K1, COQ8A, IL1B, CPQ, MLF2, CREBBP, SLC44A2, ALOX5, STK40, TIMD4, TIMM10, REC8, MCOLN2, PRKCB, NUSAP1, PPP4R1, AIF1, MANF, RPA3, LDLR, RIPOR2, EZH2, ELMO1, ITPRIP, CDKN1B, ADA, WSB1, STARD10, RAB11FIP1, DIP2B, CAB39, SETBP1, KDM6B, HBP1, RELL1, ROMO1, JAML, RNF149, BATF2, CNBP, CBL, FOS, UBXN2B, TMEM154, FGFBP2, SGSH, GFUS, ANKRD22, ZDHHC7, PLPPR2, CTDSP2, IDS, SLPI, TMEM164, MT1G, RAD23A, DHRS7, PSMB8, ST13, NDUFS7, PAK2, CD93, FOXN3, BAG6, SIRPA, C1QB, TTC38, MCL1, TREM1, CNPY3, CDC45, FCGR2A, H3-5, FRAT2, SLC12A9, MAST3, IDH2, VPS4B, TGFBR2, DENND10, AHNAK, SERPING1, LAPTM5, SIRPG, RALB, CLEC4A, ZNF746, C12orf75, REEP5, HSP90AA1, PNPLA2, KIAA0513, SUSD6, SIPA1L2, PFKFB4, KLC3, UNC119, TIAM2, TBXAS1, CYTH4, DGAT2, IFNG, AKR1C3, GZMB, SLC2A1, LILRB2, MAPK3, DNTTIP1, CXCL8, PSME2, MAP3K3, RNASET2, UBN1, OAZ2, KLRB1, ACP7, PANX2, NKG7, CDCA7, TMEM71, VPS37C, SLC7A7, CREB5, TAP1, SLCO3A1, GJC2, ACP5, CYBRD1, S1PR4, IGF2R, HAPLN3, UBE2S, XKR8, HSD17B11, BPGM, WLS, LMO2, CDC42SE1, RNF144B, SLC15A3, CYP1B1, ZDHHC18, TST, CDKN1C, CCDC28B, CRK, PFKP, IFI27L1, METTL22, MUC1, RTP4, GSTO1, SDF2L1, DENND3, MSN, ATOX1, SLAMF8, RAB7A, BID, PRKAR1A, OPTN, CHST15, CERK, IFNGR2, COP1, CTSS, KLRF1, NUAK2, RERE, FBXL5, TREML2, TBC1D14, SLC31A2, SYT15, PECAM1, NFIX, CD1D, MRPL37, PIK3CD, CDKN1A, DPEP2, NINJ1, PRNP, TYROBP, POLR1D, PSMA4, SMCO4, DYNLL1, ADGRE3, NRBF2, UBE2C, DUSP1, ACOT7, LGALS2, ALAS2, NCF4, XAF1, PISD, HCLS1, PLCB2, VNN2, MT1X, PPM1F, VAMP2, PCNA, H3-3B, HAVCR2, SMAP2, CXCR4, SPCS3, PSMA5, WDFY1, KLF6, ABHD5, CHI3L1, PIAS1, IL17RA, HBD, RAP1GAP, EXTL3, ATP6V1B2, UBE2O, SH2B3, CSRNP1, UBE2L6, STIP1, GZMA, TP53INP1, GPSM3, CMC2, LOC728392, HERPUD1, SLC43A2, TLE3, ATG16L2, CCNB2, MIDN, GNAI2, CREG1, MARCKSL1, MSL1, DUSP5, VMP1, MARCHF7, STMN1, ANKRD9, CDC20, APAF1, STAT1, CEP63, RTN4, BTG1, ADGRE2, TLR1, PSTPIP2, CD46, ICAM3, MPZL1, PTP4A3, GYPE, OSBPL8, PPOX, GCA, ARID3A, TAGLN2, IFI27, VAMP5, HSH2D, PELI2, FAM53C, ZFP36, ANAPC13, MANBA, SNRK, NCAPG, RHOB, TIMP2, CEBPB, HSDL2, GBP4, AP1S2, INKA2, RBX1, BATF, SLC11A1, LILRB3, SZRD1, PHF19, GAA, H2BC12, PILRA, RAF1, MYO1F, MT2A, ANPEP, RHBDF2, CXCL16, MYLIP, REPS2, HAPSTR1, RTN1, NAMPT, NLRP3, THOC7, ATP5MF, TBPL1, RASSF5, NCF2, DESI1, GSDMD, DHCR24, SEMA4A, IMPA2, CD300A, ITM2B, JMJD1C, RHD, PBX2, ZFP36L1, GLRX5, UBFD1, ATP6V1A, CXCL10, TUBG1, GINS2, SP140, MXD1, FKBP11, RTN3, VSIR, CEP19, FLI1, CCNJL, CALM2, LST1, CHSY1, TMEM158, CISD2, TMOD1, DEF8, YIPF6, DPEP3, IFNGR1, TRIB1, TGM2, AIDA, SNX3, FLOT2, PRC1, GBP1, WARS1, SLC16A5, SNRPG, CLC, MAP7D1, TXNIP, LRRC25, CSF1R, ISCA1, AHSP, BST2, IDO1, PTPN12, PI3, CD300LB, FPR1, C5AR1, MAP3K2, MBOAT7, GSDMB, HSPD1, ACOX1, MYOF, SEMA4B, CCNF, CEBPA, ARRB2, RNF44, IFRD1, TSC22D3, EIF4B, MARCHF2, XPO6, POMP, SIAH1, CD14, CD3G, EVI2A, HSP90AB1, IGF2BP2, CCR1, DNAJA4, GAS7, FCGBP, APOBEC3H, EIF5A, KBTBD11, LITAF, DDX3X, CAMK1D, MSRB1, MTMR10, MYL6B, MAP2K4, ALPL, MBD6, HMBS, SP1, RNF24, IL32, VASP, CEACAM8, GNG10, ITGA2B, MAEA, TOX2, HPS1, AQP9, TGFBI, MKLN1, RPL15, CRLF3, ANTXR2, ITM2A, SCO2, SLC1A5, IFI27L2, TGM3, CDC42EP2, TMEM183A, MID1IP1, SLC7A1, PTEN, ARAP3, CARHSP1, CFP, MNDA, APBB1IP, CHPT1, CD8A, OSBPL2, CMTM6, CANT1, SORL1, PRDX1, PLIN3, CPVL, APOL3, SLC25A44, RPS15A, UBQLN1, APOBR, PIP4K2A, PNP, NUCB1, RFX2, ACTA2, AKT1, DUSP6, PA2G4, RNASE6, PRF1, BOLA3, NUP214, SNX27, ELANE, SMIM1, MME, TSPAN17, RESF1, DAZAP2, NDUFS8, BANP, C1QC, REXO2, PREX1, ZRANB1, SVIL, PSAP, AIM2, PAIP2, PPT1, AURKB, MCM4, RNF130, MX2, F2RL1, SLC38A5, CYB5R4, GPR137, SIAH2, RXRA, UBE2F, ARHGAP25, ZMIZ1, ATP6V0D1, LYN, IFI35, VIPR1, TLR8, TRAK2, SOCS1, PSMB2, PTBP3, NFIL3, TNFRSF8, HBQ1, ANXA1, PICALM, PAK1, SLC19A1, STOM, BIRC5, SRGN, HLX, RILPL2, RIPOR1, FCGRT, FCGR3B, FBXO6, PLEKHF1, RNF13, IL13RA1, ZNF467, ARHGAP9, ST6GALNAC2, NADK, TFDP1, TMEM43, STAT2, MT1F, SSH2, CMBL, IFIT1B, DNAJB11, RARA, TFRC, ADGRE5, LILRA2, MYADM, ATP6V0B, PTGS2, ZNF395, MTHFD2, LY86, SULF2, GLIPR1, CMAS, CKS2, ATP6V1D, NUDT1, WIPF1, CBX7, H2AX, JUNB, BPI, RIOK3, NPRL3, HMGCS1, CXCR1, ELF1, MACROH2A1, CHI3L2, SLC16A3, S100A11, P2RY13, TOP2A, CHST13, IL1R2, MBNL3, PHGDH, DYNLT2B, GAPT, HBM, CD38, FFAR2, NDEL1, CTLA4, FCER1A, MS4A6A, SNX2, LMBRD1, BTG2, PTPN7, HAL, RGS2, ELOVL5, DENND5A, ASCL2, TMCC2, STOML2, STX3, SDCBP, RAB31, CCDC167, SLC7A5, CMTM2, NME1, TOR1AIP1, EIF1AY, TSEN34, ZBTB34, PTAFR, YARS1, MMP25, SPI1, PLEKHO2, CTBS, SERTAD2, CD44, IRF2BPL, NFYC, H2AJ, JARID2, ARRB1, CALR, PFKFB3, CSF3R, RUBCNL, GBP2, CNDP2, FXYD5, DHFR, PTPRE, FKBP4, ZYX, LAT, LTBR, CDCA5, NME4, TMX4, RAB2B, SKAP2, ID3, B4GALT3, OLIG1, IFITM2, BASP1, SIGLEC10, PTMS, NLRP12, TNFSF14, LAT2, IQGAP1, GAB2, LFNG, MT1A, CYP27A1, SLC15A4, TRIM8, HSPB1, HEXB, TENT2, PRCP, GPR162, PPP2R2B, EVI2B, GYPB, LAG3, MBP, RHOG, PYGL, MKNK1, CEBPD, PLAAT4, KIFC1, RPGRIP1, ZFAND5, FCGR1A, LRG1, TBL1X, FRAT1, CREBRF, TYMS, DPCD, H1-0, ARAP1, GPR183, PROK2, MYL9, TK1, C19orf12, MYD88, CABIN1, CDK19, PTTG1, ITGAX, H2BC5, TNFRSF10B, GALM, PELI1, PACSIN2, CKS1B, AKAP19, CSF2RA, PARP3, PCGF6, MCM6, RCBTB2, STAT5B, PLEKHG3, TKT, CENPN, UBTD1, RBM47, CENPM, DDIT4, ELAPOR1, MEGF9, FABP5, ETS2, AMD1, ZNF185, CHMP1B, DGCR2, SGK1, H1-2, CCR3, MOV10, TPK1, IRAG2, SPINT2, CST7, UNC93B1, GRB2, TLE4, CHST7, PACS1, CAMK2G, MARCKS
Column: pntd.0005123.s005.xlsx-VL_vs_CTRL-Unnamed_1
Caption: patients and uninfected controls or asymptomatic individuals, respectively (Fig 1B—upper left and middle panels—and **S1 Data**)  Differentially expressed genes between states of infection with L. infantum.(XLSX)  Click here for additional data file

Genes (785): PAK2, DHCR24, ACOT7, CTLA4, BID, CNDP2, CYSLTR1, SZRD1, DSC2, TST, TLR8, CKS2, OAZ2, KAT6A, CISD1, ARRB2, MS4A7, TNFRSF1A, PSMB7, EFHD2, CD1D, SLC16A3, MX2, ALDH2, PA2G4, TMX4, OST4, VPS4B, LPAR2, PPP4R1, UBXN2B, ZFP36L1, HCK, DPEP3, LILRB3, ANKRD9, KBTBD11, DYNLT2B, LMBRD1, C1QC, HSPD1, AARS1, ADA, TRPM6, TTYH1, CD300A, STX3, PRKCD, ULK1, ZMIZ1, OLIG1, IL32, RBM47, ADM, NFIL3, APBB1IP, PTTG1, MBD6, C19orf12, PRC1, CCNT2, GPSM3, CD38, IFNGR2, CABIN1, IDH2, BEX3, TAGLN2, CLC, NUMB, NAAA, CEP55, UBN1, C1QB, BAG6, SGSH, NAMPT, PLEKHO2, TPK1, PCED1B, CENPM, MAP3K1, ADAM8, SLPI, VNN2, PCGF6, RBX1, TENT5C, IL1RN, MYADM, CLEC4A, PARP3, UNC93B1, FEN1, IFI27L1, SCD, PPM1F, ZNF641, HAPLN3, ADGRE3, SORL1, INKA2, SLAMF8, OSBPL8, MRPL14, H2AJ, KIFC1, KLF11, PTP4A3, CARHSP1, TOM1, PACS1, TRIB1, PCNA, IFNG, FKBP4, MTMR10, SLC31A2, BANP, CDC42SE1, DHRS7, CFP, SMOX, CD3G, CPQ, UBE2S, SLC7A5, STMN1, PACSIN2, RPS6KA5, TUBG1, ATP6V0B, SLA, MMP25, ATP5MF, H1-2, APOBEC3H, CD3D, FGR, REPS2, TRIOBP, HSDL2, TRIM25, GYPB, MXD1, IFITM2, KLF6, WIPF1, RUBCNL, GAS7, DAZAP2, DPCD, MSMO1, GSDMD, ADGRG3, EVI2A, NKG7, SH2B3, TOX2, NADK, RAB11FIP1, FDFT1, STAT5B, P2RY13, PLEKHF1, STAT1, FABP5, GAPT, LGALS2, CCR1, KCNJ2, CEP63, MT1X, GZMA, FAM53C, CTBS, CD300LF, PROK2, TRIM8, PAK1, MUC1, TMEM71, PI3, FCER1A, GYPE, MANBA, TUBA1B, CTDSP2, APOL3, ZYX, RTN1, EIF2AK1, BTG2, SEMA4A, IFIT1, MAP2K4, CD14, XK, NUSAP1, CEP19, TMEM158, PREX1, LITAF, RHOG, RNF19B, HSPA4, ACP7, UBE2M, CEBPB, AKAP19, PPP1R15A, ALDH3B1, PSAT1, TNFSF12, CSRNP1, UBE2C, MCL1, LFNG, PSMC3, ANTXR2, PIK3CD, MS4A6A, BAZ2B, CHST7, TIMP2, SULF2, IRAG1, CARD9, C1RL, GBP1, FIS1, DENND5A, LAT2, LMO2, IL21R, IGF2BP2, RAB2B, ATOX1, CD93, LAMP2, SIGLEC10, EZH2, IL1R2, CANT1, RHOQ, ACP5, PTPN7, PPT1, SHISA5, CREB5, B4GALT3, GPR162, GK, IFIT2, SIPA1, LY86, VAMP5, MBOAT7, ALPL, ZFAND5, ANP32B, CHSY1, CLEC5A, FCGR2A, RNF130, B4GALT5, RNASET2, BRI3, HSPB1, ZBTB34, PSMB6, FCGR3B, RHOB, PECAM1, DNTTIP1, HSP90AB1, HSP90AA1, TGFA, BCL6, H3-5, MYD88, PTTG1IP, CXCR1, DIP2B, CHST13, TFRC, TNFSF13B, SP1, AP1S2, GMPR2, VMP1, DUSP1, IDS, RGS18, TIMD4, S100A11, PTMS, PPOX, H2BC12, HAPSTR1, PHGDH, APOBR, IRF2BPL, CMBL, HBD, VPS37C, MTSS1, DHFR, CCT3, PSMA4, KDM6B, SERPINA1, ATG16L2, SOCS1, PIAS1, TXNIP, SEPTIN4, LRRC25, FRAT2, MPZL1, CKS1B, MT2A, SVIL, CAMK1D, RILPL2, CD27, PPA1, FGD3, SSH2, IQGAP1, ANPEP, TRIM10, MRPL22, CDCA7, XPO6, TSC22D3, CXCL16, TNFSF14, UNC119, CREBRF, CST3, PSMA5, SLC2A1, RELL1, PNP, LYSMD2, GSDMB, RNF144B, TKT, GBP4, CCDC167, PRCP, JAML, TK1, TBPL1, ANXA1, MNDA, TMEM154, TMEM43, TMCC3, MT1F, CBLB, TBC1D14, SMAP2, SLC25A23, ABTB1, STX11, CDKN1C, CDK19, CDC45, IMPDH1, TMEM183A, RNF13, SNX3, DPEP2, BTG1, CYBRD1, ITGA2B, STK40, PLPPR2, C12orf75, NUDT1, MID1IP1, CBX3, DGAT2, CCNJL, LYN, GPR137, POLR1D, CD300LB, ITGAX, RAP1GAP, RFX2, HMGCS1, CISD2, TGFBR2, NIBAN1, CHST15, BASP1, C5AR1, HSPH1, CMTM6, MEFV, SLC7A7, RASSF2, HAL, SNN, DUSP6, DDIT4, H3-3B, LDLR, ACOX1, DENND10, NIN, ITPRIP, PTEN, TMCC2, KLRF1, TBXAS1, IFRD1, ARRB1, DNAJA4, LSM2, CPPED1, RGS2, GSR, SRGN, ITGA5, BEST1, PICALM, ACSL1, CSF1R, GRB2, PYGL, PILRA, RGS10, SLC15A4, PCNT, EIF5A, NDE1, VASP, RHOC, UBFD1, TMOD1, MARCKS, LTBR, CAMK1, COQ8A, SLC16A5, FOS, S1PR4, SIRPG, PELI1, TLE3, CEACAM8, CCNF, WARS1, NLRP3, HAVCR2, CRK, ZNF746, CMAS, NDUFA13, IFI27, SEMA4B, ATG9A, CYP27A1, LAG3, RPA3, TSPAN17, VSIR, KIAA0513, ST8SIA4, IL1B, ZNF395, SETBP1, GNAI2, MSL1, TSC22D4, CDC20, LST1, DPYSL2, WLS, ATP6V1B2, ARID3A, FLOT2, BIRC5, MYO1F, ATP6V1A, GINS2, IRAG2, HLX, DNAJB11, SLC44A2, NME4, PFKP, LOC728392, KPNB1, FHL3, MSRB1, ADGRE2, ITM2B, SIRPA, MARK2, ADGRE5, AIF1, CCR3, REM2, EVI2B, ERGIC1, MRPL37, SLCO3A1, PGAP6, NRBF2, ARAP3, H2BC5, DENND3, GLT1D1, FHL2, PGS1, RAF1, GFUS, SGK1, ISCA1, FTH1, MAEA, PHF19, ETFB, MIDN, SNRPG, FKBP11, TIMM10, TRAK2, ST6GALNAC2, TBL1X, CAMK2G, ARHGEF3, NDUFS8, NDEL1, TMEM164, AHSP, CSF3R, TYROBP, FFAR2, MYOF, PLCB2, ST13, MYL9, LILRB2, NCF4, PELI2, PRF1, FLI1, COP1, SOD1, CCNB2, MAP3K3, STIP1, CYTH4, ASCL2, AQP9, BPGM, CMTM2, ICAM3, ITPK1, ETS2, FBXO6, ZMAT2, ITM2A, PDE4B, RNASE6, MTHFD2, MKNK1, MME, XKR8, MAP3K2, TUBB, PNPLA2, SUSD6, MAPK3, CPVL, RESF1, NUP37, STARD10, IL13RA1, HSH2D, SLC11A1, JARID2, TOMM34, PLIN3, DOCK8, FRAT1, CXCR6, IP6K1, TREML2, ZDHHC18, AKR1C3, RHD, POMP, RIPOR2, NLRP12, RAD23A, RCBTB2, HMBS, IMPA2, ZNF185, RGL2, PRDX1, NPRL3, NUP214, LAPTM5, UBE2L6, SPI1, HBQ1, ELANE, CENPN, PSMB2, TOP2A, REXO2, DYNLL1, HBM, SYK, CNPY3, RAB31, SLAMF6, TREM1, GBP5, RERE, TIAM2, EIF1AY, TNFRSF10B, AURKB, PRAM1, TFDP1, BATF2, UBE2F, MEGF9, CNBP, ANKRD13A, PLAAT4, PANX2, SMIM1, RALB, RMI2, LAT, UBQLN1, SIPA1L2, PSTPIP2, ALAS2, MCM6, ATP6V1D, SLC12A9, AKT1, ARHGAP9, SLC1A5, CYP1B1, MCM4, SDCBP, EHBP1L1, F2RL1, PRTN3, PHC2, RARA, SLC15A3, HBP1, VAMP2, ZNF467, GPR183, FPR2, NME1, SLC19A1, CACNA2D3, CD46, TMEM120A, IL17RA, PSMA6, MBNL3, CTSS, IFI27L2, CXCL10, ABHD5, PSME2, SLC7A1, NCAPG, TLR1, RIOK3, UROD, CBX7, TGM2, CSF2RA, CALR, PSAP, GZMB, PTAFR, RXRA, EXTL3, RBP7, LILRA2, OSBPL2, PTPRE, PRMT2IP, SLC25A44, HSD17B11, UBTD1, FCGRT, ORMDL3, CCDC28B, NINJ1, MAST3, H2AX, MT1E, NUAK2, MYL6B, GAB2, RYBP, RTN3, ARHGAP25, C10orf105, SLC43A2, FPR1, JUNB, RNF149, DEF8, RNF135, CEBPA, SIAH2, RPGRIP1, ARAP1, CXCR4, BATF, AIDA, TLE4, PLEKHG3, SEC14L1, NDUFS7, GCA, TGFBI, YARS1, NDUFAF3, SYT15, ELOVL5, CREG1, TNFRSF8, CEBPD, CHMP1B, TOGARAM2, DUSP18, MARCHF7, RNF24, WDFY1, PLAC8, GLIPR1, PTBP3, MT1G, PFKFB3, NCF2, PISD, CDCA5, JMJD1C, FCGR1A, OPTN, TYMS, ACTA2, DGCR2, CDA, CHI3L2, ZFP36, CD8A, SH2D3C, STOML2, MBP, IFNGR1, MACROH2A1, PFKFB4, STOM, ALOX5, GAA, SLC38A5, ACTN1, ANKRD22, CDC42EP2, MT1A, PJA2, LRG1, TSEN34
Column: pntd.0005123.s005.xlsx-VL_vs_DTH-Unnamed_1

Genes (311): CEP55, ZCCHC7, TBC1D9, EXOC1, CYB561D1, MED30, PLEKHG3, RAF1, PPM1F, KLF6, ZNF473, MT1A, DHCR24, GAPT, NBPF11, CERK, MYL6B, MT1G, GBP1, C2orf68, ACOT7, ACP7, SOD1, PIP4P1, TGFBI, FCGRT, HIP1R, EEIG1, SMCO4, BTK, USP33, GFUS, POMP, FAM117B, BRSK1, HAPLN3, RARA, INKA2, MT1E, AKAP19, PNPLA2, ANKRD22, LHFPL6, TUBB4A, APH1A, AP2S1, GPX7, TRAK1, ELANE, PPP1R2, IFNG, C5, MED16, RPS4X, EEF1A1, LCN2, RPL10A, RPS2, TNFRSF17, NUAK2, ZDHHC23, TMEM158, PAGR1, STAP1, CA5B, CXCR6, MID1IP1, KCNK6, TNFSF12, HSH2D, ETV7, PRC1, SEPTIN4, DHRS3, MAP3K1, RPL10, SWAP70, KIF1B, CYB561A3, RAB11FIP1, LSP1, CYTH1, PRTN3, EFCAB14, COLGALT1, GPR84, RPL6, FBH1, CTLA4, TMEM216, AKR1C3, MMP9, CBX7, IGF2BP2, ITGA5, FCGR1A, FKBP4, KIAA1958, CDCA5, TCL1A, OCIAD2, CXXC5, TMEM134, ZSCAN18, RBM5, CHST13, UBE2S, H3-3B, H1-2, FLVCR2, HLA-DOB, GBP2, ITGA2B, YPEL4, UNC119, PLAAT4, H2AJ, CEACAM8, VPREB3, GARRE1, TREML1, FCRLA, SPINT2, DIP2B, TGM2, TMEM243, OCRL, MYOF, OLIG1, TXNIP, KLF11, CLEC5A, EZH2, DUSP1, S1PR4, RPS20, P2RY10, RHOB, IER5, RNASE6, BMF, TRIB1, CLCN3, HHEX, TSPAN3, POLQ, ZMAT2, CDC20, HAVCR2, GBP4, OPTN, RPL37A, RASGRP2, SYS1, LAG3, SSBP2, DPEP2, INPP5B, MARCKSL1, TMPRSS3, GPR132, ID3, SYPL1, GPR137, DNAJA4, OSBPL10, ARL17A, PNOC, C1QB, TGFBR2, P2RX7, CD83, RPL3, RPL23A, STOM, IRAG2, MUC1, UBFD1, TIMD4, RYK, PROK2, PLAAT2, C1QC, PHACTR4, BTG2, IFI27, TSC22D3, PARP3, ASPHD2, MFNG, BIRC5, ACTA2, SIVA1, ZNF296, VAMP5, ESAM, MYL9, HES4, AFF3, CAMK2G, PROS1, SERTAD2, CTDSP2, FOXO3, TLR10, SLC6A12, HRK, TOP2A, SAMD14, CD44, FAM43A, TMEM154, EPHB6, GYPE, DUSP22, LFNG, BANP, CFH, BTLA, HSPB1, SMIM14, PSME2, TRAF3IP2, ANAPC13, ATG9A, CYTH4, BTG1, RNF157, LDLR, TMEM203, UBE2V1, MTSS1, UBL3, DIP2A, GZMB, CXCL10, H1-0, ARG1, ITPKB, BEX3, NREP, UBE2F, SIAH1, TMCC2, PHB2, WARS1, DGKD, CD79B, TMT1B, RPS23, CRLF2, CALM3, C1orf198, CAMK1D, CD24, RPAIN, RNF144A, PTMS, SLAMF8, CCR3, GBP5, ANKRD9, GPR183, KLHL35, NUCB1, DENND10, NXF1, SGK1, MYADM, UCKL1, FLNB, COQ8A, REPIN1, PIP4K2A, CADM1, ILK, RPL4, SPCS1, TSPAN17, SCD, SIGLEC10, STAT1, SLC15A4, NCAPG, COA1, SLC7A5, PBXIP1, FHL2, PSAT1, GINS2, ITM2C, CCNB2, NIBAN3, ZNF395, METTL22, NUSAP1, PSMA4, VPS13B, AKAP17A, CKB, ANKRD46, PSMB2, CMBL, SNX2, TPK1, RNF216, DEF8, MCM4, TM2D3, APOL3, TLE1
Column: pntd.0005123.s005.xlsx-TRT_vs_VL-Unnamed_1

Genes (452): BOLA2, PPP4R1, PTGS2, TOMM6, SNRNP25, NDUFA7, FABP5, CCNF, GK, CHST7, ETS2, PLAAT2, BAZ2B, P2RY13, GTF3A, HEXB, RASSF2, SORL1, TMEM170B, FKBP11, ASAP1, LRR1, ATP6V1A, ALG5, UQCRH, CHMP2A, PLPPR2, FANCG, PHGDH, DNPH1, CMTM2, RFX2, TYROBP, AIF1, SOD2, C5AR1, MRPL13, ARHGAP25, NAA38, PYGL, RYBP, HIP1R, CDK12, ADGRE3, ISOC2, KIAA0513, GAB2, MRPL36, LAMP2, LILRA3, TRIM8, TMBIM6, NCOA1, ACP7, MARCKS, PECAM1, TBL1X, DAZAP2, SGK1, CORO1C, NAXE, CEBPD, TGM3, NLRP3, TMX4, SSR4, SKAP2, MTFP1, VSIR, PTEN, CD14, RCBTB2, FRAT2, TNFRSF8, GNS, PELI2, SPCS2, SNRPF, MBOAT7, IP6K1, UBR2, PREX1, CENPM, MAP1S, IL13RA1, MRPS12, WASHC3, COXFA4, JCHAIN, DGUOK, SSR3, IDH2, ICAM3, SSH2, LAT2, CSF3R, POU2AF1, SLC16A5, POLR2H, DYNLT2B, TNFRSF1B, NUSAP1, CREB5, NHP2, MTLN, VPS37C, DCTPP1, MZB1, PSAP, NDUFAB1, COX7A2, ZNF746, SLC40A1, VASP, CXCR1, RAB5B, DENND5A, FPR1, CEP63, CHCHD2, TMSB10, TSEN34, NDUFB8, SPCS3, LILRB2, RANBP1, SEC61G, TNFRSF1A, PSMA6, MEGF9, ZFP36, FCGR2A, UQCRHL, TCL1A, ZNF185, JARID2, DHRS7, ABTB1, PACSIN2, TST, PXMP2, MRPL51, ANPEP, H2AX, TACC3, RBM47, MRPL14, NUDT1, CCDC50, CST3, CKS2, RXRA, TUBG1, GPR162, MTMR3, NME1, DGAT2, BAK1, S100A8, APBB1IP, NACC2, SUSD6, ARAP1, OAZ2, NABP1, GLT1D1, PPP1R16B, TMEM106C, PLBD1, ASF1B, FCGRT, RAB7A, GCA, APAF1, ZBTB34, TREM1, WLS, SP1, CPVL, MARCHF7, PICALM, CD79B, ITGB7, THOC5, TBXAS1, SMAP2, B9D2, MRPL32, EXTL3, LILRB3, NDUFC1, MPZL1, MCUB, NDRG1, RPL29, RTN3, CCDC167, CD38, FCN1, ZNF467, F2RL1, HCLS1, IMPDH1, IL1R2, RNF130, PTTG1, SHTN1, TENT2, UQCRQ, CYCS, RERE, PTPN12, NUMB, OSTC, VPREB1, CDK19, SLC19A1, COA1, SDF2L1, ATP6V0D1, STOML2, HBP1, TKT, STK40, PNOC, NUTF2, FNIP1, COP1, MRPS11, GNAI2, RBIS, MXD1, FGR, BIRC5, ZYX, NDEL1, CANT1, RALBP1, ROMO1, INKA2, TIMP1, PPP1R14A, CA4, STK4, RNASEH2C, MPZL2, RNF24, NDUFV2, NAMPT, LYN, XPO6, RAB11FIP1, NIBAN3, ULK1, PCNX1, TALDO1, SHKBP1, CMC2, LRRC25, DBI, ACSS1, CTDSP2, MRPS17, JUNB, PIAS1, ITGA5, CCNY, MTMR10, DYSF, RTF2, BOLA3, CCDC90B, RAF1, IFI27L1, CCDC32, EHBP1L1, SEC11C, ADGRG5, GPR18, MT1E, MRPL27, ABCB9, CBL, RALB, SF3B5, PRICKLE1, CD3D, CDCA7, MAP2K4, NUAK2, BCL6, SDCBP, CXCL16, SLC31A2, ZNF593, CPQ, PXN, TYMS, TIAM2, TK1, AURKB, EFHD2, NDUFB2, ITPK1, SLCO3A1, YBEY, PILRA, MT1A, TCL1B, OSBPL2, LSM5, RPGRIP1, CTNNA1, CYP27A1, CD72, CKS1B, LITAF, VAMP5, OCIAD2, COX5A, CDCA5, CCNJL, SNRPC, PLAC8, ARAP3, PLIN3, HCK, SERPINA1, UBE2S, DOCK5, AGTPBP1, SPI1, SNRPG, CHST15, MNDA, TBC1D14, DSE, NCF2, VCAN, CENPN, RAB31, HAL, POLR3K, HES4, GINS2, CDC45, SLC15A4, SIRPA, MRPL12, SAR1B, MMP9, IFNGR1, ITM2C, SVIL, DYRK4, UQCC2, APOBEC3F, SEC61B, TNFRSF17, RTN4, SH2B3, FCER1A, YPEL5, RPA3, TGOLN2, RNASET2, CIAO2B, NDE1, PDLIM1, CBX7, CYTH4, N4BP1, NIBAN1, IQGAP1, BEST1, RAC1, GLIPR1, TBC1D24, PTBP3, PTTG1IP, IFNLR1, GAS7, PRKCD, BTLA, CTSS, PISD, ADA, TLR8, PRMT2IP, SULF2, HDDC2, MBP, RPS21, MAP7D1, AQP9, ANTXR2, CD33, CD93, VMP1, RPS6KA5, RELL1, SLC15A3, CHI3L2, MYL6B, PDXP, CFP, CCNB2, MRPL11, LSM2, CPPED1, CYBRD1, TOX2, APOBEC3D, CDC20, ATP6V1B2, MSRA, SEC14L1, PI3, ABHD5, RNF149, GPX7, S100A11, RNASEH2B, SLC25A44, NT5DC2, UBN1, PELI1, LILRA2, IFITM2, SH3KBP1, TMEM156, FOXN3, LTBR, IMPA2, TNFRSF10B, ZMIZ1, MME, NUP37, MANF, VNN2, CEBPB, CYP1B1, CDC42EP2, MRPL22, BASP1, CYC1, KDM6B, TPRG1L, PRAM1, SH2D3C, HMOX1, UBE2C
Column: pntd.0005123.s005.xlsx-TRT_vs_CTRL-Unnamed_1

Genes (513): UQCC2, THOC5, SLC40A1, LILRB2, DCTPP1, KDM6B, ZBTB34, PLEKHO2, TLR8, CD3D, OSBPL1A, RPGRIP1, DENND3, SLAMF6, RALB, LILRA3, IL1B, JCHAIN, PLAAT4, SERPINB1, FCGR3B, PDXP, REM2, STX3, APOBEC3D, TBC1D24, NUP214, MIF, PELI2, SLA, IFI27L1, SRGN, CD79A, FCER1G, GNAI2, SEC14L1, BOLA2, CCNF, PDLIM1, MT1E, IFNGR2, MRPS17, KCNJ15, RTF2, RCC1, SSR3, SH2B3, MTFP1, VNN2, GPR18, NUMB, FPR1, CLPTM1L, PTPRCAP, ARHGAP25, IFRD1, TYROBP, SLC15A4, TSEN34, RNASEH2C, VCAN, BTLA, CENPN, RPUSD2, FCGRT, RBM47, MTMR3, CYB5A, MRPL27, BEST1, PLPPR2, DGAT2, IMPDH2, HSDL2, MAPK3, MANF, TMED3, MRPL11, GPX7, UQCRH, BRK1, TMX4, CD58, SNRNP25, TNFRSF13C, RPA3, CIAO2B, PAFAH1B3, SLPI, SHMT2, CFP, ZFP36, TALDO1, STAT5A, FGR, MED20, CST3, PPP4R1, MSL1, PISD, STAP1, ILF2, COXFA4, DIPK1A, MRPL37, CTNNA1, CCNB2, ADGRE3, TBC1D14, CENPM, ARAP3, CPPED1, HLA-DOA, NABP1, ITM2C, MMP25, PFKFB4, IMPDH1, NDUFB8, H2AX, CD19, TLR1, RPL29, CORO1C, SLC31A2, RXRA, PYGL, TK1, CD93, PTTG1IP, MPZL1, ARMH1, RILPL2, ATP6V1A, RNF24, RAB7A, ACSL1, MRPL51, LRG1, SLC19A1, KRT10, MAP3K3, CHMP2A, ARAP1, OSTC, FOS, PI3, RAB31, FKBP5, CTBS, CREB5, CEP63, TIMP1, VPREB3, FRAT1, HBP1, RFX2, UBR2, CDS2, FNDC3B, ITPK1, TMSB10, VAMP3, HIP1R, FLOT2, PICALM, GLT1D1, ZYX, FRAT2, CCDC167, IP6K1, RPS6KA5, ST6GALNAC2, MKNK1, SNRPF, TMEM170B, GCA, NUDT1, PCNX1, IL13RA1, ATP6V0D1, PHGDH, NCOA1, SORL1, P2RY13, NDEL1, MRPL14, AQP9, TBCC, LILRA2, WAS, SBNO2, VPREB1, CISD1, MXD1, PRMT2IP, UBTD1, NIBAN3, GINS2, NUAK2, CSF3R, POMC, RPL15, CDC42EP2, PLBD1, ZNF593, USP32, VSIR, UBN1, CLPP, SEC61G, SUB1, NLRP3, CRISPLD2, MAP3K5, RASSF2, COA3, PTPRE, CHI3L2, CKS2, CIRSR, GAS7, TNFRSF10B, NCF2, CCDC28B, SOD2, STOML2, TRIB2, MRPL22, CCNJL, CD27, SRM, PLAAT2, UQCC1, COA1, SH2D3C, H3-3B, RTN4, CELF2, CD248, ANPEP, PTPN12, ARSA, LTBR, AIF1, NUTF2, PFKFB3, DOCK5, DNTTIP1, PANX2, ALPK1, NDUFB2, PACSIN2, MOSPD2, RYBP, APH1B, GTF3A, NAMPT, RCBTB2, ANKRD13A, SHKBP1, BZW2, OSBPL2, SLC15A3, ACSS1, PTEN, PSMB7, RTN3, NME1, PILRA, DHRS7, BAZ2B, MEFV, RELL1, CEBPB, POLE3, ITPRIP, SEMA4A, PHC2, TOM1, SLC25A44, FCRLA, CTSS, UQCRQ, TOMM34, CDC20, FCGR2A, DNPH1, ITM2A, LBH, TMEM156, ZMIZ1, SP1, ATP6V1B2, LPAR5, IMPA2, IFNGR1, N4BP1, XPO6, CCDC32, MRPL36, PRAM1, EHBP1L1, RPAIN, SHISAL2A, PEAK3, PLXDC2, TREM1, STK40, MAP1S, GSDMB, LAT2, CYP1B1, KAT6A, DYNLT2B, RANBP1, HAL, GK, SNRPC, CYTH4, BCL3, STMN1, LAT, FABP5, RAB11FIP1, REPS2, H4C3, IRAG1, GLIPR1, VPS37C, CD14, MIDN, ABTB1, ATP5IF1, LAGE3, RNASET2, SIRPA, SUSD6, LAMP2, ARHGAP26, CHST7, RNF135, MYL6B, TIAM2, TNFSF14, BASP1, CA4, CHST15, TNFSF13B, TYMS, CD72, SPI1, LILRB3, TMEM121B, SSH2, PRKCD, BOLA3, TCL1B, RNF130, TNFRSF1A, CD38, FKBP11, RALBP1, CXCR1, ETS2, RBP7, SMAP2, C10orf105, FLOT1, POU2AF1, CEBPD, NHP2, RPL23A, RHOG, PLIN3, MZB1, SLC16A5, CANT1, SLC25A19, ZNF428, KCNJ2, PPP1R14A, MME, TOMM6, F2RL1, RERE, OCIAD2, NADK, ZNF185, CYB561A3, PREX1, CYBRD1, LRRC25, ETV6, MRPL32, ADSL, EFHD2, PRICKLE1, TBL1X, JUNB, C1RL, PXN, TUBG1, SLC49A4, LRP10, MEGF9, TNFRSF1B, CDA, PASK, DENND5A, UQCRHL, CD33, CDCA7, COP1, ZDHHC18, NAXE, APBB1IP, SDCBP, NDUFB11, OAZ2, IFNLR1, TCL1A, UBE2S, GAB2, TYMP, IL17RA, MBOAT7, VMP1, EXTL3, ABHD5, NUSAP1, LSM4, IL21R, RAF1, CD300A, ZDHHC16, BCL6, SLCO3A1, IL1R2, APOBEC3F, ELL, ALPL, MCUB, HCLS1, HDDC2, CKS1B, DBI, FEN1, PTBP3, DYSF, NDUFA7, KIF20B, NIBAN1, INKA2, LOC728392, TLE3, TMEM154, MAP2K4, ZNF467, TOX2, CXCL16, SVIL, CMTM2, ZNF746, CPVL, VASP, DHX34, NT5C, ITGB7, S100A11, HMOX1, NXT1, LSM2, GNS, IFITM2, PDLIM7, LSM5, HLA-DOB, UBIAD1, HCK, AGTPBP1, SLC6A6, C5AR1, NUP88, MSRA, PTTG1, SLC11A1, MTMR10, LYN, UBE2C, NOSIP, ASAP1, TBXAS1, LITAF, TNFRSF8, RNF149, CD79B, RGS2, CD24, SORT1, B4GALT5, POLR2H, BID, PNOC, S100A8, PHF21A, TNFRSF17, SERPINA1, NUP37, CPQ, RESF1, NDE1, BCAS4
Column: pntd.0005123.s005.xlsx-TRT_vs_DTH-Unnamed_1

Paper: PMC5102635 (part 2 of 2)
